Paper: PMC11675282
Source: Rummagene, which extracts columns of genes from supplementary tables. Genes are given as human symbols even where the study used another organism, and not in the table's order.

Column: genes-15-01632.nxml-Table_1-Gene
Genes (21): P3H2, VSX2, FBN1, COL5A1, PORCN, SUOX, COL5A2, CBS, ADAMTS17, LOXL1, AASS, COL18A1, ADAMTSL4, CPAMD8, ADAMTS10, PAX6, ADAMTS18, LTBP2, VPS13B, ASPH, BCOR
